Paper: PMC10357658
Gene lists read by software from the paper's tables and supplementary files (Rummagene). Names were converted to human gene symbols, whatever the organism studied; row order is not kept.

Column: 12915_2023_1651_MOESM1_ESM.xlsx-S14-Unnamed_6
Caption: in part, due to influence of various RNA binding proteins [40] and small RNAs [4**1**]  Additional file 1: TableS1. Description of the 130 RNA-seq samples. Table S2. Description of the drugs usedto treat cells in the RNA-seq analyses. TableS3. Fractions of candidate sites located in repeats/Alus. Table S4. The numbers of candidatesites predicted by different methods. TableS5. The number of candidate sites predicted in only one or at least twosamples with the maximum editing level >0.2. Table S6. The validation ratios of candidate sites detected in only1 or at least 2 samples. Table S7.The list of sites that were positive in the Sanger validation. Table S8. The list of sites that werenegative in the Sanger validation. TableS9. The validation ratios of candidate sites detected by one or moremethods. Table S10. The validationratios of candidate sites in exonic regions. Table S11. The validation ratios of unannotated candidate sites innon-exonic regions. Table S12. Theodds ratios of enrichment of the 3160 annotated editing candidate sites indifferent genomic features. Table S13.Genomic landscape of RNA editing candidate sites with the maximum editing level>0.2 and detected in at least 2 samples. Table S14. List of the 3160 annotated sites. Table S15. List of the 989 unannotated sites. Table S16. Sequence motifs around the sites positive or negative inthe Sanger validation and all sites predicted by the pipeline. Table S17. Overlap between the 237annotated editing sites predicted in the CCLE K562 RNA-seq samples with thesites predicted in our 130 K562 RNA-seq samples
Genes (844): ABCA3, ABCB10, ABCC1, ABCC5, ABHD5, ABL1, ACACA, ACAP2, ACOX1, ACTR10, ACTR1A, ACTR1B, ADAM22, ADAMTS14, ADAT2, ADCK1, ADD3, ADGRB3, ADIPOR1, ADISSP, ADK, ADNP, ADPGK, ADSS2, AGAP3, AGGF1, AGO3, AGPS, AHI1, AJUBA, AKAP11, AKR1C1, AKR1C2, AKT2, ALDOA, ALG9, ALKBH4, ALS2, ANAPC16, ANAPC4, ANAPC5, ANK3, ANKEF1, ANKHD1-EIF4EBP3, ANKMY2, ANKRD12, ANKRD17, ANKRD28, ANKS1A, ANXA2, AP2B1, AP3M1, ARHGAP17, ARHGAP24, ARHGAP25, ARHGEF12, ARID1A, ARID1B, ARL15, ARL6IP6, ARMH4, ARPC2, ARPIN-AP3S2, ASB3, ASCC3, ASPM, ASXL2, ATF2, ATF6, ATF7IP2, ATG7, ATP2B1, ATP5MF-PTCD1, ATP6V0D1, ATP6V0E1, AXIN1, AZI2, B4GALT2, B4GALT5, BCL2L1, BCL2L2-PABPN1, BIN3, BIRC6, BLCAP, BLM, BLTP3B, BLVRA, BPTF, BRAF, BRCA1, BRD4, BRIP1, BSDC1, BTAF1, BTBD10, BTBD3, C17orf67, C1D, C1orf52, C21orf58, CA5B, CADM2, CALN1, CALU, CAMKMT, CANT1, CAPN2, CAPRIN1, CARD11, CARD8, CBFA2T3, CBLB, CBX3, CCDC18, CCDC50, CCDC62, CCDC85C, CCDC91, CCDC93, CCM2, CCNB1IP1, CCNI, CCNT1, CCNY, CCPG1, CD164, CD2AP, CDC45, CDC6, CDC7, CDK13, CDK6, CDK8, CDKL3, CENPM, CEP104, CEP295, CEP43, CEP57L1, CERCAM, CERS4, CERS6, CHCHD3, CHD1, CHD9, CHMP3, CHPT1, CLCN6, CLEC2B, CLHC1, CLINT1, CLN6, CMBL, CMSS1, COA1, COG3, COMMD10, COPA, COPG1, CORO1C, CPEB4, CPED1, CPSF4, CREB3L2, CSNK1G2, CSTF1, CSTF3, CTBP1, CTBP2, CTDSP1, CTSC, CYTH3, DACT3, DAP, DARS1, DAZAP1, DBF4, DCAF1, DCHS2, DCPS, DCTN4, DDHD1, DDT, DDX10, DDX6, DEF8, DENND1A, DENND4A, DENND4C, DESI1, DFFA, DHRS3, DIDO1, DLG1, DMAC2L, DNAJB6, DNAJC10, DNHD1, DNM2, DRC4, DTD1, DTL, DTX3L, DYNC1I2, DYNLRB1, DYRK1A, E2F8, ECHDC1, EDC3, EEF1D, EEFSEC, EFCAB12, EHBP1, EHBP1L1, EIF2AK2, EIF4E, ELAC2, ELOVL5, ELP1, EMC1, EML2, EML4, ENOSF1, EPCAM, EPG5, ERAP1, ERCC4, ERCC6, ERCC6L2, ESRRB, ETFA, EXOC4, EXT2, EYA3, FAF1, FAM135A, FAM13B, FAM20B, FAM3C, FANCA, FBF1, FBXL18, FBXL20, FBXL3, FBXL4, FBXO11, FBXO42, FER, FEZ2, FGD6, FHIT, FIRRM, FKBP5, FLCN, FLNA, FLNB, FMC1-LUC7L2, FNDC3B, FNIP2, FOXJ3, FOXO3, FOXP1, FRRS1, FRYL, FTO, FYCO1, GAB2, GABRG3, GALK2, GALNTL6, GART, GBF1, GDPD1, GEMIN2, GFOD2, GGA1, GGNBP2, GLUD1, GMCL1, GMPS, GNAI3, GNE, GNL3L, GOLGA4, GPATCH8, GPC5, GPHN, GPT2, GRAMD4, GRK3, GSDMB, GSTO1, GTF2IRD1, GTF3C4, GULP1, GUSB, H2AC6, H2AZ2, HAUS4, HBP1, HDAC8, HEATR3, HELLS, HEMGN, HIBADH, HMBOX1, HMBS, HNRNPD, HNRNPR, HOOK3, HPS5, HSP90AA1, HTATIP2, HYLS1, IBA57, ICMT, IDH2, IDUA, IFNGR1, IFRD1, IFT80, IGF2BP3, IGFBP7, IL6ST, ILF3, IMMP2L, INTS10, IQCB1, ISCA1, ITFG1, ITGAV, ITGB3BP, ITPKA, ITPR1, ITPRIP, JARID2, JMJD1C, KANSL3, KCMF1, KCNK1, KCNQ5, KCTD13, KCTD20, KDM2A, KDM3A, KDM5B, KIAA0586, KIAA1328, KIF2A, KIF3A, KLHDC10, KLHL21, KLHL5, KPNA1, KPNA6, KPNB1, KRABD2, KRT8, KTN1, LARP1, LASP1, LEFTY1, LHPP, LMBR1, LMNA, LMNB1, LNPK, LRBA, LRP8, LRPPRC, LRRC61, LRRC8D, LRRFIP2, LSM7, LTBP1, LTO1, LUC7L, MACO1, MAGI3, MALSU1, MAP2K2, MAP4, MAPK1, MAPK8, MAPK9, MAPKAP1, MAPRE2, MARK3, MAU2, MBD3, MBNL2, MBTD1, MCCC2, MCRIP1, MCUR1, ME1, MEAF6, MED13, MED13L, MEF2A, MEGF9, METTL21A, METTL6, MGAT1, MICALL1, MICU1, MINDY3, MIPOL1, MIS18A, MITF, MMAB, MMACHC, MMS22L, MOK, MORC2, MOSMO, MPHOSPH9, MRE11, MRPL23, MRPL3, MRPL39, MRPS22, MRPS27, MRPS6, MRPS9, MRTFA, MSH2, MTCH1, MTHFD1, MTHFD1L, MTMR3, MTPN, MTR, MYH9, MYO18A, NAA20, NAA60, NACA, NACC1, NCKAP1, NCLN, NCOA1, NCOR1, NDUFB5, NDUFV2, NEIL1, NEK7, NF1, NFAT5, NFE2L2, NFXL1, NFYC, NHP2, NIBAN1, NKTR, NLK, NMT1, NOPCHAP1, NPM1, NR3C1, NSDHL, NSMAF, NT5C2, NTAQ1, NUCKS1, NUDT4, NUP35, NUP58, NUP93, NUP98, NUS1, NVL, OARD1, OAT, OCIAD1, OR51I1, ORC3, OSBP, OSBPL6, OSBPL8, OSBPL9, OSTF1, OTUD5, OTUD7B, OXR1, P4HB, PABPC1, PACC1, PACSIN2, PALB2, PAQR3, PARP4, PBK, PCBD2, PCBP2, PCDH9, PCGF5, PCMT1, PCMTD1, PCTP, PDCD2, PDE11A, PDE8A, PDSS2, PDXP, PEDS1-UBE2V1, PFKFB3, PGGT1B, PGS1, PHF3, PHF6, PHIP, PHKB, PIGK, PIGL, PIGZ, PIK3C3, PIK3CA, PIK3R4, PIP4K2A, PIP5K1C, PITPNB, PKIB, PKN2, PKP4, PLA2G12A, PLBD2, PLCL1, PLPBP, PLS1, PLSCR1, PNISR, POLR1D, POLR2H, POMT1, PON2, POU2F1, PPIA, PPIE, PPIF, PPIP5K2, PPM1E, PPP1R12A, PPP2CA, PPP2CB, PPP2R5C, PPP3R1, PRDM15, PRDM4, PRDX3, PREP, PRIM2, PRKACB, PRKCA, PRKCI, PROS1, PRPSAP2, PSD4, PSIP1, PSMA2, PSMG1, PSTPIP2, PTER, PTK2, PTP4A3, PUM1, PUM3, PWP1, PWWP2A, QSOX2, RAB1A, RAB2A, RAB3GAP2, RAB8B, RABEP2, RABGAP1L, RABGEF1, RAD17, RAD18, RAD23B, RAD51B, RALGDS, RAP2C, RAPGEF2, RAPGEF6, RASSF1, RB1CC1, RBM20, RBM28, RC3H1, RCC2, RCN2, RDH10, RDH13, RERE, RFFL, RFWD3, RHBDD1, RIGI, RIT1, RMND5B, RNF103-CHMP3, RNF138, RNF19A, RNF216, RNF7, ROCK2, ROR2, RPE, RPS10-NUDT3, RPS29, RPS6KC1, RPTOR, RRM2, RSF1, RSKR, RSPH3, RSRC1, S100PBP, SAFB2, SATB2, SCAF11, SDF2, SDF4, SEC14L1, SEC16A, SEC24D, SEC61A1, SENP6, SETD3, SETDB2, SFXN1, SGMS1, SGSM3, SH3BP2, SIAE, SIAH1, SIRAL1, SIRT2, SKA2, SKA3, SLC12A6, SLC20A2, SLC25A17, SLC26A2, SLC27A2, SLC30A5, SLC35F5, SLC38A9, SLC39A11, SLC44A5, SLC60A2, SLC9A8, SLF1, SLX9, SMC1A, SMIM20, SMU1, SMYD3, SNAPC4, SND1, SNRNP40, SNX14, SNX19, SNX27, SNX3, SON, SPCS3, SPG7, SPTBN2, SREBF2, SRP9, SRPK2, SSBP2, SSBP3, SSH2, SSR4, ST6GAL1, ST7, ST8SIA6, STAM, STAMBP, STARD3NL, STARD4, STIM1, STIM2, STK24, STRIP2, STRN3, STXBP4, STXBP5, SUSD1, SVEP1, SYCP2L, SYNCRIP, SYPL1, TACC1, TAF1B, TANK, TAOK3, TARS2, TASOR2, TAX1BP1, TBC1D15, TBC1D4, TBC1D9B, TBL1X, TCF12, TCF3, TCTN3, TEAD1, TEP1, TERT, TFPI, TFRC, THOC2, THRB, TLK1, TLR5, TMEM135, TMEM165, TMEM184C, TMEM237, TMEM245, TMEM44, TMOD1, TNFAIP8, TNFRSF8, TNIK, TNNT1, TNPO1, TNPO2, TOP1, TOR1AIP1, TOR1AIP2, TPD52L1, TPI1, TPST2, TRABD, TRAF2, TRAPPC8, TRAPPC9, TRIM14, TRIM33, TRIM58, TRMT13, TRMT61B, TRPM7, TRPS1, TSC22D4, TTC3, TTF2, TTLL7, TTYH2, TUBGCP4, TUBGCP5, TUSC3, TUT4, TXNL1, TXNL4B, TXNRD2, TYRO3, UBAC2, UBAP2L, UBE2D2, UBE2E3, UBE2N, UBE3A, UBIAD1, UBR3, UBR5, UBXN2B, UGGT1, UGGT2, ULK3, UPRT, USP25, USP34, USP47, USP48, VEZT, VKORC1, VMP1, VPS13B, VPS25, VPS41, VPS50, VRK2, VTI1A, VWA8, WAC, WASF1, WASHC3, WASL, WBP1L, WDPCP, WDR1, WDR37, WDR5, XPNPEP3, XPO4, XRCC5, XYLB, YAE1, YAF2, YTHDC2, ZBTB21, ZBTB38, ZBTB42, ZCCHC17, ZCCHC7, ZDHHC13, ZDHHC8, ZFPM2, ZFR, ZHX3, ZKSCAN1, ZMIZ1, ZMPSTE24, ZMYM2, ZMYM4, ZMYND8, ZNF106, ZNF124, ZNF215, ZNF235, ZNF292, ZNF3, ZNF326, ZNF383, ZNF397, ZNF41, ZNF410, ZNF43, ZNF514, ZNF551, ZNF586, ZNF592, ZNF672, ZNF678, ZNF740, ZNF891, ZSCAN30, ZZZ3

Column: 12915_2023_1651_MOESM1_ESM.xlsx-S15-Unnamed_6
Genes (468): AAAS, AAK1, ABCA3, ABCF1, ABL1, ABL2, ACO2, ADAM9, ADAMTS14, ADAT2, ADGRV1, ADNP2, AFG3L2, AGFG2, AGL, AGO1, AGO3, AGPAT3, AGPS, AHCTF1, AHSA1, AIMP1, AKAP8, AKR1C1, AKR1E2, ANAPC10, ANP32A, AP3B1, AP4E1, ARAP1, ARHGAP24, ARHGAP6, ARID1A, ARID1B, ARID2, ARL15, ARPC1A, ARPIN-AP3S2, ASPM, ASTN1, ATF2, ATF6, ATG4C, ATL3, ATP11B, ATP13A3, ATP2B1, BCAP31, BCL2L11, BCL2L13, BDP1, BLM, BLVRA, BMP2K, BRAF, BRCA1, BRCC3, BRWD1, BSG, BUB1B, C15orf61, C1orf167, C1orf52, C21orf58, CALU, CAPRIN1, CASP2, CCAR1, CCDC18, CD164, CDC123, CDC45, CDC6, CDC7, CDYL, CENPP, CENPU, CEP85L, CFAP70, CHCHD3, CHST11, CKS2, CLASP1, CLK3, CLPTM1, CLTA, CMSS1, CNN2, COA1, COL6A5, COLGALT1, CPNE8, CPPED1, CPT1A, CTBP2, CUX1, CYP2R1, CYRIB, CYTH3, DBF4, DCAF17, DCHS2, DCPS, DCTN4, DDHD2, DDX10, DHDDS, DHX30, DIAPH1, DIMT1, DLG1, DLG5, DNAJC1, DNAJC10, DOCK8, DTL, DUSP8, E2F8, ECT2, EFCAB12, EFCAB14, EIF2S2, EIF3A, EIF3H, EIF4E, EIF4ENIF1, ELAPOR2, EMC1, EPB41L2, EPCAM, ESPL1, EVI5, EXOC3, EXOC4, EZH1, FAF1, FAM117A, FAM135A, FAM222B, FAM3C, FBXL3, FBXO38, FBXO8, FGF13, FHIT, FIRRM, FKBP15, FKBP5, FLNC, FNIP1, FOXO3, FRRS1, GALNT5, GARS1, GDF15, GLCCI1, GLRX3, GNA11, GNAT2, GNGT1, GNPDA2, GORASP1, GPATCH8, GPC5, GPR107, H2AC6, H2BC11, HEATR1, HELLS, HEMGN, HEPH, HERPUD2, HIPK1, HK1, HMGXB3, HNRNPM, HNRNPR, HS2ST1, HSF1, HSP90B1, HSPA9, HSPG2, HYCC1, IARS2, IGF2BP3, IMMP1L, IMMP2L, INIP, INTS9, IPO7, ISL2, ITFG1, ITGB1, KANSL1, KAT6A, KAZN, KDM1A, KHDRBS1, KIAA1671, KIDINS220, KIF15, KIF18A, KMT2C, KPNA6, KRCC1, KTN1, LAMP2, LARP4, LAS1L, LIN28B, LIN54, LIN9, LRP8, LRPPRC, LRRC40, LSG1, LYAR, MACC1, MAD1L1, MAGT1, MAN2A1, MAP3K4, MAPK1, MAPRE1, MARCHF8, MARF1, MAST2, MBD2, MBNL1, MCM10, MED13L, MED15, METAP1, METAP2, METTL6, MICU1, MKLN1, MKRN1, MMS22L, MND1, MPHOSPH10, MRPL3, MRPL47, MTFR2, MTHFR, MTOR, MTRR, MYB, N4BP2, NAA60, NAP1L1, NAXD, NCALD, NCAPG2, NCOA3, NDUFAF7, NEDD4, NEK7, NENF, NF1, NFE2L2, NFYC, NLK, NMNAT1, NPRL3, NRF1, NSDHL, NT5C3A, NUCKS1, NUF2, NUP93, OCRL, OPA1, OR51I1, ORC2, OTUD4, OTUD7B, PACSIN2, PAK1IP1, PAPOLG, PARP6, PCMTD2, PCTP, PDCD5, PDE4DIP, PDE6D, PDE8A, PHF6, PHRF1, PIP4K2A, PLAGL1, PLBD2, PLCL1, POLE2, POLR1D, POR, PPAT, PPFIA1, PPM1A, PPP1R2, PPP2R5C, PPP4R3B, PRC1, PREP, PRIM2, PRKAR2B, PRKCA, PRMT2IP, RAB14, RAB21, RAB3GAP2, RABGAP1L, RAD18, RANBP10, RANBP9, RBM19, RBM20, RBM27, RBSN, RCN2, RERE, RFC1, RGS5, RHAG, RICTOR, RNF111, RNF146, RNF8, RNPEP, RPAP3, RPS10-NUDT3, RPS27L, RPS6KA5, RREB1, RSF1, RSRC1, SAGE1, SATB2, SCAF1, SCARB1, SDC3, SEC16A, SEC61A2, SEMA4C, SENP6, SETX, SGMS1, SGTA, SHOC2, SKA1, SKA3, SLC25A16, SLC25A21, SLC26A2, SLC2A13, SLC2A3, SLC35G1, SLC7A6OS, SLX9, SMC1A, SMYD3, SND1, SNRNP40, SNRPE, SNX29, SNX9, SOCS5, SPRED1, SPTBN2, SREBF2, SRGAP2B, SRP9, SRPK2, ST7, STARD4, STRN3, STX12, STX18, STXBP5, SUFU, SUSD6, SUZ12, SYCP2L, SYPL1, TAF1B, TAF2, TAOK3, TBC1D32, TBL1XR1, TEC, TENT2, TFR2, TGS1, THOC2, THRB, TMEM135, TMEM161A, TMEM184C, TMEM248, TNNT1, TNPO1, TOPBP1, TPP2, TPPP, TPTEP2-CSNK1E, TRAPPC8, TRAPPC9, TRIM14, TRIM25, TRIM58, TRMT11, TSC1, TSFM, TSPAN3, TUBB6, TUSC3, TUT4, UBE2E1, UBE2G1, UBE3A, UBN2, UGCG, UGGT1, UPK2, USP10, USP15, USP47, VEZT, VMP1, VPS52, WDPCP, WDR26, WDR43, WDR45B, XPO7, XPR1, YAF2, YTHDC1, YTHDF1, YTHDF2, YWHAZ, ZBTB17, ZBTB40, ZC3HC1, ZCCHC17, ZCCHC7, ZDHHC17, ZFPM1, ZNF148, ZNF215, ZNF235, ZNF277, ZNF385D, ZNF426, ZNF451, ZNF507, ZNF551, ZNF586, ZNF598, ZNF638, ZNF672, ZNF678, ZNF718, ZNF83, ZRANB3, ZRSR2, ZXDC, ZZZ3
